Paper: PMC7497582
Source: Rummagene, which extracts columns of genes from supplementary tables. Genes are given as human symbols even where the study used another organism, and not in the table's order.

Column: gutjnl-2019-319226.nxml--Gene_symbol
Caption: upregulated. The most significant differentially expressed genes in I148M variant carriers are shown in **table 2**  Most differentially expressed genes in the liver of 125 patients with severe obesity (Transcriptomic cohort) according to the presence of PNPLA3 I148M variant and of severe NAFLDPNPLA3 I148M carriers versus non-carriers (n=65 vs 60)AC120194.1NOVA1FAM13CTFF3HDGFFCGR1AWDFY2RALGDSCDK5R1ENTPD4Severe NAFLD versus normal liver and simple steatosis (n=31 vs 94)IL32KRT8PLP1DUSP8SOCS1COL1A1PRAMEF10UBDAKR1B10FAM9BSevere NAFLD versus not severe NAFLD – PNPLA3 I148M non-carriers (n=12 vs 48)ACHERGS18FAM43AC1QTNF5EXO5ZNRD1C1orf162GOLGA6ASevere NAFLD versus not severe NAFLD – PNPLA3 I148M carriers (n=19 vs 46)KRT18GPR132CDH23CYP17A1BIRC3CAPG
Genes (33): COL1A1, FAM9B, TFF3, SOCS1, NOVA1, C1QTNF5, WDFY2, CDH23, FAM13C, BIRC3, CYP17A1, AKR1B10, PLP1, RALGDS, GOLGA6A, FCGR1A, C1orf162, RGS18, CAPG, CDK5R1, FAM43A, HDGF, ACHE, KRT8, EXO5, UBD, IL32, POLR1H, DUSP8, PRAMEF10, ENTPD4, KRT18, GPR132

Column: gutjnl-2019-319226supp002.xlsx-A-PNPLA3_I148M_carriers-A_-_PNPLA3_I148M_carriers_vs_non_carriers_differential_expression
Genes (624): ADAM33, CEP164, DCXR, COL15A1, ADGRE1, PLCH2, NDUFB6, CRYGS, CSNK1E, CCDC80, NAA40, YPEL4, GALNT6, TBKBP1, NRDC, C1orf115, LBH, BTN3A1, TIMM13, MCAM, LDHD, CEP85L, SZT2, TNFAIP2, MRPL4, NOVA1, SUPT7L, INTS6L, ASPHD2, WDFY2, EBPL, FAM32A, LENG8, ABL2, GAB2, NEMP2, PCK2, AHSG, EIF4H, PGM1, SLC39A3, ALDH2, CHORDC1, GLTPD2, TRAF1, RBM33, JPH2, MT1M, PDGFA, IL4I1, PRDX2, TMC8, SLC25A35, GNAO1, RBM6, HDGF, CHAF1A, BAZ2B, ERP29, RSPH3, ARHGEF3, AKAP13, CYP2E1, IFI44L, FGFR1, ESRRG, ACADS, FAM13C, FAM228B, HEBP1, LILRB5, DGKA, DDX60L, PRDM2, TMEM238, HPSE, NFATC2, BTG2, FKBP4, SLC75A1, SSH2, ITGAL, ARHGAP31, CELSR3, ACOT2, CPT1C, ZEB1, STK4, ZNF91, CD69, TAF10, SREK1, CORO6, KIT, FCGRT, P2RX1, EFS, CFLAR, FLNA, TTBK2, CXCL10, NPIPB13, CELF2, CAPRIN2, APOLD1, ATG16L2, THEM6, RYR1, MYO9A, TRIB2, ADAMTS12, B3GALT5, ZC3H3, RAB7A, PDLIM3, PSTPIP1, NQO2, ZKSCAN8, MGMT, SNN, EIF3G, RUBCNL, H1-10, TGFB1I1, MPG, MOXD1, SSPN, NEXN, ADCY4, AIF1L, FN3K, COL28A1, SF3B1, HINT2, MOV10, MRPL28, TBXAS1, NR4A1, CHRM5, TSFM, PTCH2, ENDOG, PLXND1, UFC1, CCN2, EIF4EBP1, PREX1, TMC6, MLYCD, HAP1, GATAD2B, ATXN10, TSR3, FARP2, PCBP2, LSAMP, CD3G, ITGAX, TUFM, FLYWCH1, KLC1, ERCC5, DGAT2, PCDH9, GOLGB1, ITSN2, LSR, BAZ2A, DYNC2I1, ARHGAP21, TMEM44, SERPINA5, TTLL3, CYFIP2, ZNF142, ZNF814, TMEM170A, KIFC2, COLQ, NDRG2, ZBTB43, SLF2, TNFAIP3, PRR29, ATXN2, ZNF44, GRHPR, ZNF532, NR4A2, CHRM3, PRUNE2, SLC2A3, ARID1A, DNAH2, MCTP2, MAIP1, SEMA5B, CTSH, RAB2B, CCNL1, NDUFB10, TMEM203, RNF213, TMEM141, TCEA3, WNT4, GBP2, ARL4C, PRKX, DTX3, C1QBP, CD37, ZC3H13, RGS16, GIPR, SEMA4A, ACAA2, SIN3B, EHBP1L1, TAGAP, RNF150, SNTB2, COX5A, PLAGL1, AMPH, GCAT, GSN, NLRP1, ENO2, SLC25A1, FANCD2, STAT6, SLC20A1, FCGR1A, NOTCH4, FAM151A, MSC, MAOB, TSHZ2, CYBB, NISCH, CXCL8, SDC1, KLHDC3, CCDC146, RSKR, MECP2, BOLA1, GSDMB, KHK, WDFY4, TRIM31, APH1A, CD96, ALPK1, WSB1, MEX3B, EPB41L2, ABCC10, GOLGA6L4, GLIS3, HSD17B8, CCNJL, APEH, CXCL11, SLC17A4, EIF5A, PDE8B, MT1G, MPP7, SOD3, ZNF431, TDG, CCDC120, NTRK2, ABCC5, SPATA18, GABRE, ATR, PPP1R15A, NIPSNAP1, SEMA4D, C8orf82, RUNX2, PCNX2, DEXI, GZMH, ANKRD13D, IFFO1, CEP290, EXOC1, LUC7L3, ANKRD22, SRRM2, CLEC4F, CLIP3, PRKCB, DLGAP4, PRDM15, PTPDC1, SRSF9, NPIPB4, KCNQ4, CREB3L1, PRSS3, CCL19, VILL, RGS1, NOVA2, DDX5, RERE, SNRPB, PDE6B, CHD6, WARS1, UGT2B11, PPP1R12B, RRAGA, ZEB2, EFEMP1, ZFYVE26, SLFN11, CEACAM19, CCT4, CARD8, OXA1L, PPP1R1A, THOC2, RALGDS, NINL, NR2F6, SMDT1, KLHL42, OGT, C5AR1, COXFA4L2, FAM174C, KCNH7, WASHC2A, SMIM19, ZNF23, GRAPL, DLL4, ARHGAP9, GNG2, RGS5, MAP9, HOGA1, PLA2G4C, GJC1, STOX2, MYO1F, IL7R, UBAP2, NPIPB5, ANKRD18A, INPP4B, SLC66A2, CHD3, ACIN1, FABP4, AFG1L, CLU, LTBP2, CD180, COL14A1, NASP, TNRC6B, ZC3H8, IRAK3, ANK3, ZNF787, SETD1B, CLPP, BCKDHA, FNBP4, RUFY3, TLCD5, B3GNT5, SLC27A5, CXCR4, ANXA1, PHLDB1, CD33, SLC8A1, CABIN1, FOXA1, MAP1B, TNFAIP8, DUSP18, NRARP, TNFSF14, SSU72, ZMIZ2, LRRC32, PTGS2, RAB4A, MYLIP, DDX17, RBM39, MDM4, PARVG, TXNRD2, AQP8, LDB2, ACY1, CASZ1, NLGN3, GPRC5B, LMLN, SHANK3, CRISPLD2, SSTR2, BNC2, ENTPD4, RABL2B, MRPS24, ARHGAP4, FMNL3, ZNF808, PYCR3, MRFAP1, CYP27A1, NOP53, ICAM2, FLG2, BEAN1, ABCC2, ISG15, RBM25, PRDM1, STOML2, MMP19, MPC2, CIITA, NDUFC1, ATXN7L2, ZNF512, ZNF160, DOCK8, BNIP3, PCBD1, ZNFX1, SP100, MYH3, OBSCN, CUBN, DIP2A, LRIG2, ECI1, TRIM73, CEP126, SH3TC1, EEF1G, COL6A3, XAF1, LZTS2, ARMC9, SULT1C4, GBP4, GPBAR1, HIP1, ARMCX1, SLC25A5, HMGXB4, NHERF1, CD72, VIM, ALDH4A1, MYO10, ACSS1, MYO15B, APOC4, LGI4, LRP12, KLHL6, ADAMTS10, ATP5MC2, SULT1C2, EXOSC5, ARHGEF17, TMEM51, RNF187, TMEM87B, GALNT15, PARP6, ZFAND2B, ARHGAP17, DDX39B, PCSK7, LONRF2, RNASE1, SDHA, ARHGEF15, GSTM2, FMN1, AP1G2, MEI1, MPND, SMTN, SLC25A11, ZGPAT, MXRA8, ACOT7, CIART, EMD, CRISPLD1, FAM111A, SEC14L2, HOOK3, SH2D3C, COMMD7, BIRC3, SYCP2, ECSIT, DNAH5, PTGER4, ANKRD52, XPO7, RNF112, TLR2, ANKDD1A, PIPOX, TMEM183A, LRRC1, SHMT2, CBL, CCDC106, CXCR6, F2, TOLLIP, ZNF320, NKTR, SLC25A36, HADH, YIF1A, CSPG4, TMEM248, NAIP, USP3, ZNF324, YEATS4, PPP1R12A, BTBD7, ERAP2, PLEKHH2, PACS2, GJB1, COL1A1, COL23A1, PSMB6, AK2, ITK, GALK1, POGZ, CCDC88B, ANKFY1, FRMD1, FRMD4A, EMSY, PLCB2, STK36, SIRAL2, IFITM10, RAPGEF3, PELI1, KCNAB1, ZNF141, RPS9, RHOJ, HOXB3, RPL8, HACL2, MPRIP, SND1, FMNL2, AHCY, PAQR8, USP35, SYT11, TFF3, IRAK1BP1, UBXN6, STAB1, SLIT3, RBM28, TCF4, CACNA1C, CNTRL, RFC1, TRO, ZNF341, MKNK1, SLC22A1, REC8, TACC1, PIK3R5, CDK5R1, ZC3H11A, CTDSP1, TMEM37, GDF6, ARHGAP27, CCNL2, PRMT2, CCDC159, CHD2, BAG1, CYC1, AKR7A2, ZNF404, TANC1, HMBS, CCDC93, SDF4, MAPK8IP3, SPEG, COL4A3, CLIP4, NDUFV1, ARHGEF2, IGFBP5, PRPF38B, PXMP2

Column: gutjnl-2019-319226supp002.xlsx-A-PNPLA3_I148M_carriers-Unnamed_1
Genes (628): SLC25A11, CCDC106, SZT2, SSPN, RABL2B, CEP290, ZNF160, INTS6L, GIPR, CRISPLD2, ZNF808, CHAF1A, PCK2, NPIPB5, ARHGAP17, LMLN, SRRM2, RUNX2, LENG8, CBL, RFC1, EHBP1L1, ANKFY1, TSR3, BEAN1, SETD1B, APEH, MRPL28, TMEM203, SMDT1, CYFIP2, DOCK8, SERPINA5, GSDMB, ANXA1, RBM39, EIF5A, ANKRD22, FMN1, ZGPAT, NOP53, H1-10, REC8, EIF4H, PCSK7, CCDC159, BNIP3, BAZ2B, TOLLIP, PDLIM3, NOVA2, ARHGAP31, ZNF91, MMP19, CABIN1, BTN3A1, CCDC120, SULT1C4, SHMT2, UBXN6, NOTCH4, CIART, EIF3G, TAGAP, GCAT, HADH, SLC17A4, SDC1, RHOJ, NDUFC1, ZNF341, ARHGAP27, LGI4, FMNL2, NDUFB10, EMSY, MYO15B, AIF1L, DUSP18, HOXB3, DDX60L, KLHL42, TRAF1, NLGN3, SH3TC1, ECSIT, RALGDS, B3GALT5, RRAGA, MEI1, CD96, RAPGEF3, FARP2, ENO2, MPG, ZC3H13, SDHA, BNC2, ATR, PPP1R12A, PYCR3, HPSE, SLC22A1, RAB4A, NLRP1, ADGRE1, COL28A1, COL1A1, STOML2, ACAA2, DDX5, CPT1C, RNF187, GAB2, TUFM, MICAL2, PXMP2, HOOK3, FMNL3, MYO9A, MRFAP1, HIP1, ABL2, RBM6, KCNQ4, HOGA1, TBXAS1, PSTPIP1, ZBTB43, GJB1, TACC1, EBPL, DDX39B, GZMH, TNFAIP2, GOLGA6L4, RNF112, MPP7, DDX17, COL15A1, CHRM3, PTGER4, SPATA18, TRO, THEM6, MCTP2, MEX3B, ZNF814, ENTPD4, DYNC2I1, CLEC4F, GOLGB1, IL7R, TTBK2, CD37, ADCY4, TBKBP1, ERP29, TSFM, CLU, ZNF787, CXCL11, BAZ2A, COL23A1, SLC75A1, PHLDB1, CFLAR, COL14A1, CYP2E1, SULT1C2, NR4A1, ATXN7L2, NAIP, FNBP4, ARHGEF15, MAP1B, ATG16L2, GABRE, SLC25A5, TMEM248, ZNF141, MPRIP, ZEB1, FAM174C, KCNH7, CCDC88B, ZEB2, ALDH4A1, PPP1R1A, ATXN2, ANKRD18A, PAQR8, ZNF324, CD180, ZNF320, PARP6, BIRC3, FCGBP, ANKDD1A, PIPOX, RPL8, CXCR6, USP35, NEMP2, PRR29, CEP85L, FLNA, NASP, LRRC32, HMBS, TTLL3, RNF213, CSPG4, MAPK8IP3, MPC2, CTDSP1, ITGAL, CEP126, BTBD7, SOD3, CREB3L1, CD72, CLIP3, CD69, CCDC146, STK36, TCF4, RUFY3, SMTN, WDFY4, SEMA4A, MECP2, ARHGAP4, LUC7L3, CCNL1, YPEL4, PRAG1, ARID1A, PSMB6, PACS2, PRSS3, MOV10, OGT, INPP4B, AKAP13, FCGR1A, ARHGEF3, HDGF, LRP12, SYT11, PRPF38B, ITK, EEF1G, KIFC2, CIITA, PRDM1, ARMC9, SLC39A3, TDG, TMEM141, COL4A3, ZNFX1, PGM1, CCDC93, CD3G, POGZ, FCGRT, CRYGS, CEACAM19, LSR, KCNAB1, SIN3B, VIM, ZNF532, WDFY2, FAM151A, ZNF44, FRMD1, CCNJL, MXRA8, ACADS, DGAT2, ARMCX1, FKBP4, AK2, FN3K, FGFR1, ENDOG, DNAH2, ECI1, PPP1R12B, SLFN11, SLC27A5, ZFAND2B, FAM32A, TCEA3, ABCC5, ACY1, PLCB2, IRAK1BP1, COXFA4L2, SSU72, MDM4, ZMIZ2, CCN2, GLTPD2, MKNK1, SLC2A3, COX5A, PRKCB, CXCL10, FANCD2, ADAMTS10, TFF3, RBM25, PRUNE2, ZKSCAN8, LTBP2, APH1A, SNN, F2, CYP27A1, YIF1A, PLEKHH2, CACNA1C, SLIT3, CNTRL, DLGAP4, TMC8, EMD, IRAK3, WARS1, STAB1, ACOT2, RPS9, TAF10, PCBP2, GJC1, UFC1, ZNF512, RAB7A, GLIS3, CDK5R1, SEMA5B, DTX3, SF3B1, HINT2, PRDX2, TMEM170A, RSPH3, PREX1, RYR1, AP1G2, MYO1F, THOC2, NDUFB6, SEC14L2, XPO7, MRPS24, ICAM2, EXOSC5, CELF2, SEMA4D, ISG15, YEATS4, MGMT, NTRK2, GATAD2B, SDF4, HSD17B8, AQP8, JPH2, DGKA, ASPHD2, TSHZ2, CHORDC1, CYC1, BCKDHA, KIT, SNRPB, ZNF431, ZC3H8, ACOT7, LRRC1, GNAO1, DNAH5, RNF150, CLIP4, USP3, FAM13C, MAOB, ARL4C, NISCH, CAPRIN2, TMEM37, ADAM33, LILRB5, SSH2, SSTR2, LZTS2, GNG2, PRDM15, NRDC, DLL4, PIK3R5, NFATC2, LSAMP, CXCL8, PELI1, TNFAIP8, ARHGAP9, CHD3, P2RX1, NDRG2, XAF1, APOLD1, HACL2, COMMD7, PLA2G4C, PLCH2, TLR2, CHRM5, DCP1A, CELSR3, PTPDC1, TRIM31, PPP1R15A, CXCR4, CRISPLD1, PLXND1, TNFSF14, MPND, BTG2, BOLA1, MYO10, PRKX, ZC3H3, TIMM13, CCL19, UGT2B11, AHSG, EPB41L2, GALK1, NIPSNAP1, STOX2, ITGAX, NR4A2, OXA1L, PCNX2, WSB1, NDUFV1, ERAP2, WNT4, PARVG, CUBN, ZNF404, SREK1, EIF4EBP1, SLC8A1, AFG1L, SLC20A1, TMC6, MT1G, TMEM238, ZFYVE26, TLCD5, UBAP2, ZNF23, ARHGAP21, LONRF2, ZC3H11A, ATXN10, SUPT7L, TRIM73, PCDH9, PTGS2, STK4, FAM228B, IGFBP5, RGS16, TRIB2, RGS5, RNASE1, ANK3, IFI44L, VILL, APOC4, FABP4, CSNK1E, KLHDC3, PRDM2, CARD8, CASZ1, CCDC80, MYH3, NQO2, TNRC6B, SMIM19, C1orf115, ANKRD13D, DIP2A, C5AR1, MYLIP, ATP5MC2, MRPL4, RUBCNL, NAA40, GRHPR, CCNL2, SYCP2, TNFAIP3, CHD6, RBM28, PTCH2, FLYWCH1, RGS1, RBM33, FRMD4A, TMEM183A, CYBB, GSN, MOXD1, ACIN1, PRMT2, CISD3, IFFO1, HEBP1, GALNT6, SH2D3C, CCT4, GSTM2, LRIG2, TGFB1I1, GBP2, ARHGEF2, SLC25A1, RSKR, FOXA1, HAP1, NEXN, IL4I1, NPIPB4, FAM111A, MLYCD, AMPH, RERE, EFEMP1, OBSCN, GPBAR1, AHCY, SLC66A2, MAP9, NPIPB3, TMEM51, SNTB2, GRAPL, ITSN2, SLC25A36, NR2F6, TMEM44, LBH, AKR7A2, SIRAL2, DCXR, SND1, MT1M, SRSF9, ESRRG, COLQ, B3GNT5, PDE6B, STAT6, SLF2, NOVA1, TXNRD2, KLHL6, ABCC10, KHK, FLG2, COL6A3, GDF6, PDE8B, CEP164, CORO6, CD33, KLC1, IFITM10, ADAMTS12, DEXI, GALNT15, CTSH, ALPK1, SHANK3, CLPP, TMEM87B, PCBD1, CTAGE8, NKTR, EXOC1, ZNF142, NINL, PLAGL1, ANKRD52, MSC, ABCC2, LDHD, ERCC5, MCAM, C1QBP, NRARP, BAG1, GPRC5B, EFS, CHD2, TANC1, HMGXB4, GBP4, SPEG, C8orf82, ACSS1, SP100, LDB2, SLC25A35, NHERF1, PDGFA, ALDH2, ARHGEF17, RAB2B

Column: gutjnl-2019-319226supp002.xlsx-B-severe_NAFLD-B_-_Severe_NAFLD_vs_non_severe_NAFLD_healthy_liver_differential_expression
Genes (314): TMEM116, POLA1, NHERF1, FAN1, TYMP, FAM180A, PLIN2, DTNA, GPR75, CPZ, DNAH11, MTO1, GPNMB, PRR14, ACADSB, YPEL4, CRYM, TAPBP, TRPV2, NAGS, POLDIP3, TP53INP1, WDR86, NCAPD2, KRT8, L1CAM, MUC5B, WDR25, RGPD3, ZNF572, TMCO6, ZNF512, PRR7, PCF11, ABCG2, IL13RA2, ATXN7L3, SERINC2, MPDZ, GIPC1, CAPNS1, H2AJ, LYSMD4, C18orf54, AMPD3, L3MBTL3, ZNF672, KIAA1958, LGALS3BP, DCAF6, PRKCE, IRF1, SPON2, CATSPERE, TEC, MMP19, GBP1, EPHX2, SGK1, FCAMR, LEPR, SCN7A, MMRN1, NAPEPLD, TNFRSF12A, LPL, BPNT1, ATF3, CTSZ, DOLK, SLC7A8, FASTKD2, PCSK1N, PRRT3, REEP1, ZBTB26, RBL2, AJUBA, KCNAB2, UGT1A6, ARNT2, OSGEPL1, GPRASP1, LGALS4, C1orf122, RPL17-C18orf32, SMIM5, TNKS2, MYH10, HM13, CTSD, FBXO2, CDH23, DERL1, OPTN, TIPE3, JUN, TAGLN2, WFDC2, SLAMF8, IFT122, AMOT, C9orf40, ZNF33B, AHRR, PSPN, CCR2, PRIMA1, CHRDL1, LITAF, ACHE, MLC1, SLC39A7, PHF5A, SDC4, POLR3C, EBF3, ZNF540, PDCD10, AQP4, SLC39A13, SOCS1, TUBE1, ARL8A, EXO5, JUND, HLA-A, SKI, ZHX3, ANXA2, JAK3, CXCL9, SOX4, ZSWIM5, RANGAP1, PCDH18, FABP5, GAS6, RNASE13, CLTCL1, ZKSCAN2, RBSN, ADCY1, MANF, FABP4, CADM3, TIGD5, BAIAP2L2, ACER3, ELF3, SFR1, CSTB, VCP, CA12, TTC8, ATP6V0B, CITED4, CXCL10, SLC3A1, TVP23C, UBALD2, PSMC4, ANKAR, PROM2, TMEM135, E2F1, CXCL8, RHOC, SPTBN4, GPR137, PCDHGA4, CHMP4B, KDR, GPX2, CD5, SAA2, CXCL1, CARD10, FAM9B, NMB, OXT, BCO1, FAM177A1, MACROH2A2, ELP3, DUSP8, INPP5B, CD59, SQSTM1, CMYA5, TMEM154, LAMP2, FSTL3, ATP6V0D1, IL4I1, PACSIN3, FRZB, EXT1, AKAP3, CD151, IL32, RGS5, COL1A1, GDF15, SPTBN2, CFL1, BRMS1, DUSP2, FAT1, ACOT12, GPR183, FAM120AOS, SLC39A3, CYP2C19, LRRN2, AKR1B10, PPM1K, MED4, USP9Y, GPR132, CADM2, ACTB, SLC16A5, LRRTM2, BTBD19, RNASEK, TREM2, ALDH6A1, PRAMEF10, EXOSC2, PCDHGA12, HCCS, DMGDH, PNO1, TEX10, IL33, TWF2, CCND1, ALDH4A1, KRT18, APOD, GPR88, SPATA2, UBD, ZNF275, LGALS3, MUL1, TOM1L1, BSN, TMEM80, JPT1, CAPG, TP53I3, THSD4, TRABD2B, LCA5, ATP6V0C, TTC9, GPR162, MARS2, CYP17A1, COL5A1, SCGB3A1, LIF, BIRC3, LILRB1, HLA-B, CPLANE2, ORC5, OXA1L, C15orf61, DUSP18, TBC1D16, SPIN2B, EIF4B, SOCS3, DNALI1, CALCRL, POFUT3, CD79A, CXXC4, ELN, TMEM156, ESPNL, ANKMY1, AASS, PEG10, APOL3, CDKN1A, FDXR, LIAS, PLP1, DNASE1L2, ARHGAP22, SLC16A10, ZNF623, LGI1, DNAJB12, GOLGA6A, IFI30, CNDP2, MVP, CDKL1, SH3PXD2A, TMEM53, NRTN, MNMIP1, CDS2, FMO5, TSR3, ICAM1, RHBG, IGSF3, MBD4

Column: gutjnl-2019-319226supp002.xlsx-B-severe_NAFLD-Unnamed_1
Genes (316): CPZ, CA12, KCNAB2, SOCS1, EXOSC2, ELP3, CCL3, ZNF672, LITAF, SPIN2B, CSTB, CARD10, OXA1L, CDH23, ZNF623, POLDIP3, C18orf54, TVP23C, TP53INP1, JUN, FAM180A, FAT1, LGALS3, YPEL4, AMOT, PDCD10, TTC9, DUSP18, OXT, ACTB, PCDHGA12, TREM2, UBALD2, CAPNS1, AASS, TMCO6, LGALS3BP, ZNF540, CAPG, PLIN2, EPHX2, C15orf61, INPP5B, SMIM5, AKAP3, ATP6V0B, IRF1, REEP1, EXO5, FDXR, RGS5, CTSD, SQSTM1, PACSIN3, ACHE, H2AJ, DTNA, L3MBTL3, MMP19, ATXN7L3, ICAM1, DUSP2, DUSP8, COL1A1, ARL8A, GPX2, ZNF512, SLC39A13, COL5A1, JUND, PCDH18, TMEM154, ZBTB26, TIGD5, NCAPD2, WDR25, TOM1L1, ALDH4A1, GBP1, NAPEPLD, LYSMD4, RANGAP1, MUL1, ANXA2, GPR132, ATP6V0D1, NHERF1, NRTN, LCA5, CNDP2, PCSK1N, JPT1, L1CAM, CD151, LRRN2, TMEM53, TAPBP, BSN, DERL1, LPL, FABP4, HLA-A, TTC8, TIPE3, ACADSB, SOX4, MVP, APOD, AJUBA, GAS6, PSPN, MACROH2A2, FAM177A1, ALDH6A1, RNASE13, PNO1, ANKMY1, LIF, SKI, SERINC2, CD59, PRRT3, AHRR, MMRN1, RBL2, DNASE1L2, USP9Y, BTBD19, RHBG, ELN, MPDZ, SLC39A7, PPM1K, SCGB3A1, POLA1, ZNF572, SAA2, FMO5, SH3PXD2A, SLC7A8, PHF5A, IL33, DCAF6, BCO1, CXCL10, GPR88, DNAJB12, GOLGA6A, ANKAR, OPTN, TNKS2, IL4I1, RBSN, PCF11, CATSPERE, SPATA2, SLC16A10, EXT1, POFUT3, RHOC, TMEM116, ESPNL, LRRTM2, PEG10, GPR75, CALCRL, C1orf122, DNALI1, TRABD2B, ZNF275, GDF15, EBF3, CXCL8, CDS2, MYH10, FABP5, FRZB, GPNMB, E2F1, LGALS4, GPR183, TMEM156, SLC3A1, GIPC1, SOCS3, PRIMA1, OSGEPL1, FAN1, CFL1, FASTKD2, SCN7A, CDKN1A, PRKCE, TMEM135, DNAH11, BPNT1, TNFRSF12A, WFDC2, FAM120AOS, TMEM80, CXCL9, SPTBN4, WDR86, TUBE1, PSMC4, TWF2, ZHX3, CTSZ, KRT18, CXXC4, VCP, SFR1, ACER3, TEX10, RNASEK, APOL3, HLA-B, TAGLN2, CRYM, LILRB1, FBXO2, MNMIP1, HCCS, GPR162, MLC1, DMGDH, NMB, KIAA1958, CADM2, IL13RA2, MANF, CADM3, EIF4B, PRR14, ORC5, PLP1, BRMS1, HM13, ATF3, ARNT2, PROM2, ZNF33B, CD79A, CCND1, DOLK, CLTCL1, CHRDL1, MBD4, ZSWIM5, LGI1, UBD, SPTBN2, KDR, TP53I3, ARHGAP22, IL32, ELF3, MUC5B, CITED4, THSD4, MED4, SLC39A3, CDKL1, CYP17A1, SLC16A5, ABCG2, SPON2, FCAMR, LAMP2, TRPV2, C9orf40, AGAP4, ATP6V0C, AQP4, SDC4, POLR3C, GPR137, AMPD3, LEPR, UGT1A6, IFT122, IGSF3, ZKSCAN2, JAK3, PCDHGA4, TYMP, CMYA5, ADCY1, CYP2C19, BIRC3, AKR1B10, FSTL3, BAIAP2L2, CCR2, IFI30, RPL17-C18orf32, MTO1, TEC, PRAMEF10, NAGS, PRR7, ACOT12, TSR3, GPRASP1, RGPD3, CHMP4B, CPLANE2, KRT8, LIAS, SLAMF8, SGK1, FAM9B, CD5, TBC1D16, MARS2, CXCL1

Column: gutjnl-2019-319226supp002.xlsx-C-sev_NAFLD-I148M_non_carriers-C_-_Severe_NAFLD_vs_non_severe_NAFLD_healthy_liver_in_PNPLA3_I148M_non_carriers; gutjnl-2019-319226supp002.xlsx-C-sev_NAFLD-I148M_non_carriers-Unnamed_1
Genes (138): PPP1R15A, AGBL2, KLHL25, P3H4, ZNF322, TRIM5, IFT172, USP21, EXO5, JUN, SPDYC, PAMR1, SCHIP1, KCNAB2, SP110, ACSL6, ABI3, MTCL1, HBB, WASHC5, ATF3, TEX10, DUSP18, NRTN, TM4SF18, FAM222B, RGS18, POLR1H, PDCD1LG2, UBE2A, CAPN12, WNT2B, TIMM29, ABHD14A-ACY1, DIS3L2, STAB1, TVP23C, LIAS, DTNA, CSF2RB, PTPRM, KRABD4, S100B, SEMA7A, SIX5, ZNF821, SGCD, ANKMY1, BCCIP, C1QTNF5, KDR, FADS3, PRPF40B, DUSP8, CXCL8, TADA1, TMEM116, RUNDC1, SGK1, OBSCN, ABCA3, MMP19, FAM43A, BBS7, SAP30L, RGS5, ZGLP1, MAJIN, PSPH, GTPBP2, POLDIP3, BBS2, ACOT12, LCA5, ZNF789, SNTB2, KIF17, AJUBA, RRAGB, KLC2, AIF1L, GOLGA6A, REEP1, IL32, EXOC1, SLF1, AKAP3, FUT1, PARP12, PROSER3, AHRR, KCNJ16, THSD7A, BCR, C1orf162, TTC9, HMCN1, DTX2, CCDC134, NELFE, NPR3, CALCRL, SOWAHB, ARNT2, CD79A, COL1A1, CLCN4, PLP1, AQP4, GNG7, TMEM156, CEACAM21, MMRN1, ACHE, SLC14A1, SLC7A8, DMPK, CBL, CADM2, XPC, FAM171A2, ATXN7L3, SECTM1, P2RX1, NOPCHAP1, TRIM22, MNDA, FCRL5, SYNGAP1, MED6, HNRNPA2B1, SERINC2, ZNF461, HOXB2, CPLANE2, OSGEPL1, ZNF721, C1orf52

Column: gutjnl-2019-319226supp002.xlsx-D-sev_NAFLD-I148M_carriers-D_-_Severe_NAFLD_vs_non_severe_NAFLD_healthy_liver_in_PNPLA3_I148M_carriers
Genes (189): ZNF540, DDRGK1, B3GAT3, SLC39A7, SKI, CNN2, ATP1B2, CDH23, SOCS3, COL1A1, ZBED3, CD63, BCAP31, TRABD2B, RNASEK, C15orf61, RHOD, ATP5MC1, TUBB6, KRT8, ACTB, MANF, ESPNL, PRAMEF10, IL32, CTSZ, LRRN2, SDC4, E2F1, ZNF592, MARS2, SPTBN4, MAP2K3, INPP5B, MVP, TOM1L1, CSF2RA, SCAND1, HLA-DPB1, RHOC, DCDC1, IFI30, TRPM7, LGALS3BP, SLC16A5, PRIMA1, LGALS4, TAGLN2, TRABD, FABP5, RNF123, HLA-B, MUC5B, MOB2, CHMP4B, PRPF31, ACADSB, GLS, CDK2AP2, BSN, RHBDD2, ZNF354B, CIB1, MFSD2A, SLC39A3, JUND, PLIN2, ACSL4, TWF2, WARS1, ADCY1, ASAH2, MYL6, GIPC1, WFDC2, COXFA4L3, CITED4, CRYZL1, SOX4, CFL1, FAM177A1, CLTB, TIMM17B, C2CD4B, GOLGA8Q, LAMTOR4, DPAGT1, FAH, MAGED2, TRAPPC5, IL4I1, ZNF214, MMP9, ANXA2, BIRC3, GLTPD2, FAM9B, NAGS, TREM2, GTF2IRD2B, CIPC, MRPL34, UBD, GREM1, GPR75, MPDZ, LPL, SPTBN2, ATP6V0C, SIL1, CYP17A1, H2AJ, CDKN1A, NFKB1, DUSP8, FSTL3, CAPG, TIPE3, PSMC4, HLA-A, YWHAZ, ELF3, ZBTB26, TOGARAM1, ZMYND10, FABP4, AASS, KRT18, CACNA2D1, LGALS3, TIAM2, LITAF, SIVA1, CDKN2D, VCP, PCF11, L1CAM, ALDH3A1, ARPC4, TMSB10, FMO5, TYMP, PSPN, EPB41L5, IL13RA2, UBE2S, DERL1, L3MBTL1, RFX3, ABCB11, GNB2, CPZ, SETDB2, C6orf163, AKR1C1, CA12, FRRS1, GPR132, ARHGAP22, SLC25A11, SH3PXD2A, CSTB, ARL8A, MACROH2A2, BCO1, HS3ST3A1, PTCH1, ANGPTL4, PFN1, TAPBP, NR2C2, AKR1B10, SERTAD3, CDC37L1, TOR1B, SERF2, PCSK1N, CXCL9, PLP1, CCND1, CAPN5, SPIN2B, PPIB, FBXO2, PHC3, CCL20, ATP6V0B, SOCS1, SAA2

Column: gutjnl-2019-319226supp002.xlsx-D-sev_NAFLD-I148M_carriers-Unnamed_1
Genes (192): MPDZ, IL4I1, GOLGA8Q, ARPC4, HS3ST3A1, PLIN2, AGAP4, ZBED3, ANXA2, SCAND1, MMP9, ATP6V0B, TIPE3, ESPNL, TRPM7, C2CD4B, SIVA1, IFI30, FAM9B, TREM2, FRRS1, TIAM2, FAM177A1, EPB41L5, LGALS3, ELF3, GPR132, PSMC4, BIRC3, DERL1, MOB2, MFSD2A, TOM1L1, ACADSB, CPZ, CDK2AP2, CYP17A1, ATP6V0C, CDC37L1, ARL8A, VCP, CSF2RA, SPTBN4, TAPBP, RNASEK, ZNF214, LRRN2, WFDC2, SPTBN2, SOCS1, CNN2, B3GAT3, L3MBTL1, UBE2S, MUC5B, ZMYND10, KRT18, SETDB2, HLA-B, SLC16A5, SKI, LGALS4, MAGED2, MVP, CAPN5, AKR1C1, JUND, PCF11, TWF2, C15orf61, FABP4, CITED4, L1CAM, CDH23, SIL1, C6orf163, TUBB6, PPIB, ALDH3A1, IL32, RHOD, TOGARAM1, GTF2IRD2B, RFX3, PRIMA1, CAPG, FMO5, NR2C2, TRABD2B, GPR75, LGALS3BP, NPIPA7, FABP5, TAGLN2, BCAP31, CTSZ, CDKN1A, DDRGK1, ABCB11, ZBTB26, TRABD, SOCS3, FSTL3, RHBDD2, ZNF592, GIPC1, MACROH2A2, ZNF540, LAMTOR4, SLC25A11, FAH, PHC3, H2AJ, TRAPPC5, LPL, SERF2, NFKB1, COL1A1, INPP5B, GREM1, UBD, AKR1B10, CSTB, PSPN, TOR1B, TYMP, CACNA2D1, MAP2K3, SERTAD3, ARHGAP22, CHMP4B, PRAMEF10, HLA-DPB1, DUSP8, WARS1, ACTB, GLS, CDKN2D, SLC39A3, PCSK1N, E2F1, CCND1, ADCY1, ACSL4, MRPL34, NAGS, YWHAZ, CCL20, ASAH2, CFL1, PLP1, GNB2, SH3PXD2A, RNF123, ATP1B2, CRYZL1, DPAGT1, AASS, GLTPD2, CIB1, LITAF, BSN, CLTB, FBXO2, ATP5MC1, CA12, MANF, BCO1, KRT8, PRPF31, CXCL9, SLC39A7, RHOC, SCO2, PFN1, SDC4, DCDC1, CIPC, MYL6, PTCH1, HLA-A, TMSB10, CD63, COXFA4L3, TIMM17B, MARS2, ZNF354B, SOX4, IL13RA2, ANGPTL4, SPIN2B, SAA2

Column: gutjnl-2019-319226supp002.xlsx-E-NASH-E_-_NASH_yes_vs_no
Genes (575): LRRC8C, NAA25, TAF1B, MTBP, BBLN, FLT1, NSUN3, TMEM53, PEG3, WDR45B, ZNF26, RFX3, SLC23A3, TINAGL1, YIF1A, GADD45B, CTSZ, GDF9, SENP1, SP3, PRPF8, LGALS3BP, TIMM23B, HEPH, PIK3C2A, CTSD, ZNF154, P2RY12, INTS8, KHNYN, FBXO2, RTL5, TRIM8, MIS18BP1, STEAP2, CREBZF, FAM216A, TYMP, SCUBE2, CRYBG3, FKBP15, L3MBTL1, TESK2, SOX10, ZNF418, GAS1, ITPR3, ARHGEF15, RUNX1T1, NDST3, NUTF2, MGA, TMPPE, TMEM160, ESPNL, NMUR1, CLN3, NEK3, KIF26A, CPAP, CAV1, ZNF770, AIM2, CHCHD10, CEP68, ZNF561, RFX2, ZNF623, LITAF, AKAP19, SDF4, PTDSS2, NR2C2, GOLGA6B, PHOSPHO1, GNB4, TST, SLC22A5, SART1, SVIL, PTPRG, POU5F1B, SOCS3, IRF4, GATA2, GOLGA8N, CDH5, ZNF326, VTN, SEMA3D, ZNF484, TGM1, C15orf62, C2CD4C, TRIM52, MS4A6A, FLRT2, E2F4, SOCS1, CD99, KRT18, REV1, COL15A1, TASP1, ZNF264, VIPR1, MTMR4, LRRC75A, ATP8A1, STK11, MDM4, WDR86, MOB3B, CIB1, AGAP9, TXN2, LZIC, LRRTM2, CCDC126, DGCR2, DYNC1LI2, LILRA1, PROM2, CSTF2, HMGCLL1, EFCAB7, C9orf40, CLIC4, NPIPB4, LNPEP, HEMK2, GPR82, NPIPB2, CCDC142, ZNF280C, COPS5, P2RY6, ARSI, PCDHGA6, IQCE, GNAL, NLRP11, MCMDC2, BMPER, PTPN13, GPX4, ZBTB26, SAC3D1, ACVRL1, CD38, ZNF527, RIN2, SLC25A37, ENTPD8, NCR3LG1, ZNF772, PCDH18, TOGARAM1, DOP1A, NPIPB5, RABAC1, BOK, STAG1, LCA5, EML6, RMND1, UGT2B11, BLMH, CSF2RB, IQGAP1, ZC3H12C, GPR137C, SPTBN4, GRIN3A, LGALS1, FAT3, ST8SIA4, STARD10, LRRN2, DSE, STARD8, RAI14, BIVM-ERCC5, MEFV, ATP6V0B, EBLN2, GAREM2, PKD2, SLC39A7, RBL1, CYP26B1, R3HDM1, LPAR5, KRT8, PIGL, PCDHGA2, ZNF774, SGIP1, ZNF585B, RNF44, ZNF674, SAMSN1, TSPAN5, EIF4G3, FBXL7, HLA-A, ZNF214, PNPLA6, NNMT, MAP3K1, CATSPERE, DNAAF9, ZMYM4, TMEM176A, MBOAT2, ZNF83, ADAMTSL3, GPD2, ADCY5, ZMYND10, METTL3, SEMA4A, ARHGDIA, GOLGA6A, CLTB, ZNF225, ZNF572, PTPRB, ZNF793, GDF15, RNF38, PMF1, ZRANB2, AXL, MICAL3, EDNRA, KCNE3, ZNF442, ZNF384, PARP11, CNTNAP1, LHX4, PLA2R1, PLD3, ITGA10, GOLGA8Q, FLNC, RHBDD2, SAYSD1, SPIN2B, PRPF39, MAF1, PTGER2, LIG4, ARHGEF6, DACT1, PCF11, BBS7, HNRNPA3, SYNGR2, PDS5A, CACNA2D1, COL4A4, TIMM29, MEIS1, YY1, NCAPD2, CHTOP, TIGD6, TTC27, ETV5, LINGO4, CITED4, GLTPD2, CHPF, ZNF440, OGT, MCRIP2, ATP5MF-PTCD1, TPR, ITPK1, POM121, EP300, XPO5, SYNPO2, NWD2, DGCR6, ZNF586, RNF111, HYCC1, CDCA3, NRP2, DMXL2, DGKE, SYNJ1, CARF, PRRT2, ZNF81, ZNF415, TNKS2, CPSF6, RAD18, CCDC71L, ZFY, ATP6V0C, GDAP1, BIVM, AKR1B1, MSANTD1, SPINDOC, SYTL2, TRAPPC5, PPM1F, GPR17, EIF1, UBR2, ARMC2, DHCR24, SLC25A12, WDR12, DNAJB2, RBBP8, AGAP2, C1orf116, IGFBP4, TMEM176B, CASP2, PTPRC, ADAM9, SCNN1A, NDUFV1, RBL2, CFAP69, KCTD13, ZNF350, GPX1, STK17B, CXCL3, UTP20, EPB41L5, THSD7B, INCENP, STAB2, PLOD3, AFAP1L1, LRRC55, TLDC2, ZFAT, PLP1, ACHE, CREB3L3, ANK2, TAPBP, HOXB3, AQR, ARHGEF28, MACF1, CALCRL, CR1, P4HB, TESC, METTL6, RCN2, AKT3, DUOX2, CYRIA, TGFBR2, TLN2, ARL17A, CCDC158, SIGLEC14, CADM3, FAM9B, HSPA14, MUC5B, PTP4A2, SMIM5, CEP170, ZC3HAV1L, OXT, SP1, POLR3G, LIPE, SLC33A2, POR, ARPC4, B3GAT3, UBAP1L, TMTC1, CKAP5, CYP2C19, PPP2R2B, MYH11, ZNF354B, RGS5, CCDC12, FRZB, REEP6, CLDN3, ZNF785, MLF2, IL32, PMS1, ZNF160, KLF6, SMCHD1, FBLN1, SERINC5, PHACTR2, ABCB11, FBN2, SPATA2, JUND, MTNAP1, GREM1, TM4SF5, ZNF33B, SNX1, PKDREJ, RUNX2, PDSS1, CHORDC1, DNAH11, CAPS2, DZIP1, SMCO4, VANGL1, QRICH1, SLC16A5, SERINC2, LMOD1, ZNF37A, RIPOR2, ELP1, SEMA6D, MAGED4B, NFAT5, RFX7, FNDC10, UNC5C, CDIN1, CCDC138, INTU, CCR2, ASB16, TVP23C, CRYM, HERC4, ZNF490, FLT4, P2RY13, FAN1, CEP43, KLF8, ACYP1, RBM4B, NAA40, HS3ST3A1, BRWD3, PPFIA2, ODAD3, C6orf163, DEPDC5, TTF2, RABGAP1, H2AX, YWHAB, GOLGA8R, CBLN4, PARP15, ZCCHC9, RHOF, PEAK1, PHF7, ORC3, MRO, KCTD20, NUCB1, POPDC1, RND3, PRR11, LYSMD4, PLN, SLC22A25, FNDC3A, LRIG3, RBM48, NOXO1, TIAM2, ATP10D, NSF, SACK1D, NRTN, PLAC8, KDR, CBLN3, ASAP2, PCDHB14, CASP10, FLOT1, TOM1L1, TRPM7, CD63, ARID3C, SLC16A9, ADAM17, TAF1A, NRIP2, GRAMD1B, CDHR5, EFNB2, GM2A, ZNG1F, ATAT1, CCDC73, CXCL8, CNPPD1, ZNF407, SIM1, NCEH1, CNN1, SLC2A11, PHC3, ATF7, FAM221A, RC3H1, BCAP31, ERMP1, SERPINA6, ATP9B, DDX3Y, EHF, NLGN4Y, TSLIG3C, CDC42SE1, INPP5B, AFF3, ZSWIM8, MRTFB, MTMR7, INO80D, PTPMT1, FPR2, ZMYM6, GNB2, ZNF717, NAPA, SDC4, ANGPTL4, NRARP, FAR1, KIF18B, TCHH, GASK1B, EPHB3, RNASE13, MAVS, SASS6, PCDHAC1, SLC12A6, CHRDL1, TNFRSF19, EZH2, RICTOR, TNFSF4, HACD1, NT5DC2, BCL9L, SCGB3A1, PDE3A, ANAPC1, ACVR2B, AMFR, ZNF443, IKZF3

Column: gutjnl-2019-319226supp002.xlsx-E-NASH-Unnamed_1
Genes (578): MSANTD1, NPIPB4, CPAP, CAV1, TOGARAM1, DDX3Y, CAPS2, ZNF770, VIPR1, SLC22A25, ABCB11, EFNB2, CNTNAP1, CCDC142, ARHGEF28, DMXL2, ZC3H12C, DNAJB2, E2F4, LPAR5, P2RY6, RNF44, RAI14, EIF4G3, ZNF354B, ZNF772, IGFBP4, CXCL3, COL4A4, FAR1, AKAP19, LGALS1, ST8SIA4, RBL1, CEP68, LRRC8C, CDC42SE1, FBXL7, CCR2, SCNN1A, PTP4A2, CRYBG3, RIPOR2, ZBTB26, LRIG3, ZNF33B, GPR82, SLC16A5, BIVM-ERCC5, CR1, NDUFV1, SEMA6D, MBOAT2, SCGB3A1, ADAM17, GOLGA6B, CYRIA, PCDHAC1, CITED4, RAD18, ORC3, BBLN, PCDH18, STAB2, TAF1A, FLT4, SYNPO2, FNDC3A, CATSPERE, GOLGA6A, NSF, P2RY13, MOB3B, HNRNPA3, HEMK2, IQGAP1, CYP26B1, CNN1, RC3H1, FBLN1, NLGN4Y, ATP10D, GOLGA8R, MS4A6A, SEMA4A, ANK2, CCDC138, CDH5, LZIC, ARHGEF15, ATP5MF-PTCD1, ACVR2B, CHTOP, C2CD4C, ACVRL1, PDSS1, SEMA3D, FLOT1, RTL5, NUCB1, R3HDM1, NAA25, PLD3, PKDREJ, SOX10, CDCA3, CYP2C19, BLMH, TESC, H2AX, DNAH11, ZNF154, TLN2, TRPM7, C1orf116, KLF6, RIN2, P4HB, RUNX1T1, CD38, ARID3C, ZNF785, B3GAT3, GOLGA8Q, TIMM29, ANAPC1, ATP8A1, ASB16, SMIM5, TAF1B, MGA, ZNF585B, ARHGEF6, CEP170, C6orf163, XPO5, MCRIP2, CHPF, FBN2, IRF4, AGAP2, COL15A1, PARP11, BOK, NDST3, LCA5, GRIN3A, CTSZ, THSD7B, ATP6V0C, OGT, ZRANB2, FAM9B, SPINDOC, SVIL, CLIC4, TGFBR2, TM4SF5, CALCRL, NOXO1, NCR3LG1, ZNF774, RICTOR, NR2C2, TMEM160, IL32, UBR2, INPP5B, ZNF586, RGS5, ZNF225, CCDC73, RBL2, PHC3, JUND, PTPN13, OXT, PPFIA2, CNPPD1, TNFSF4, NLRP11, WDR45B, PLN, DGKE, POM121, EPHB3, CKAP5, FPR2, ZSWIM8, SNX1, CADM3, NSUN3, TYMP, PTPRG, GATA2, TAPBP, SLC23A3, GPX4, TGM1, KDR, PIGL, TMPPE, SACK1D, MYH11, DEPDC5, SOCS3, PDE3A, TST, EP300, ZNG1F, ENTPD8, SIGLEC14, CASP10, RABAC1, HACD1, RBBP8, YWHAB, POPDC1, SAC3D1, CHORDC1, ZNF793, LRRC75A, TSLIG3C, PTDSS2, GNAL, LIG4, L3MBTL1, SPIN2B, INTU, STARD10, ADAMTSL3, ANGPTL4, PPM1F, FLNC, MTNAP1, PRR11, PRPF39, KCNE3, UTP20, MCMDC2, RHBDD2, PNPLA6, GNB4, DUOX2, MAVS, TRIM52, SLC39A7, TTF2, LINGO4, RHOF, ERMP1, ZFAT, IKZF3, CTSD, LHX4, PRPF8, SERPINA6, TPR, ZNF717, TLDC2, TNFRSF19, LITAF, MTMR7, MIS18BP1, YY1, C15orf62, HOXB3, PEG3, RABGAP1, SLC16A9, RBM4B, KLF8, ITGA10, CHRDL1, ZNF490, NAA40, SYTL2, PLA2R1, FRZB, SERINC5, CHCHD10, ACYP1, HYCC1, CSTF2, SMCHD1, AFAP1L1, RUNX2, KCTD20, ZNF83, FAN1, GM2A, NRTN, PARP15, SGIP1, RFX3, PCDHB14, P2RY12, GTF2I, ZC3HAV1L, CASP2, CDIN1, SLC25A12, ZNF407, ZMYM6, RNF38, SOCS1, AQR, ZNF264, EHF, YIF1A, NT5DC2, RFX7, TRAPPC5, STAG1, NFAT5, NRP2, LRRC55, CXCL8, ATF7, CLDN3, GAREM2, AFF3, CRYM, SART1, DZIP1, PROM2, ARL17A, SENP1, EBLN2, CCDC71L, ZNF623, NOL12, FBXO2, TMEM53, FAT3, RFX2, STK11, MACF1, DACT1, GDAP1, ARHGDIA, C9orf40, RND3, TNKS2, PCF11, CD99, SP3, DGCR6, GRAMD1B, GASK1B, REEP6, GREM1, SDF4, PLOD3, ARPC4, BMPER, DYNC1LI2, CBLN4, NRARP, ELP1, MAF1, GPX1, GPR17, TXN2, PTPRB, AMFR, NBPF14, PPP2R2B, PHOSPHO1, ZCCHC9, UBAP1L, ARSI, MEIS1, SAMSN1, COPS5, MRO, CLTB, LGALS3BP, SP1, WDR86, GOLGA8N, BBS7, KIF18B, CACNA2D1, LRRN2, RNF111, NCEH1, DGCR2, SLC33A2, PCDHGA2, PMS1, TMEM176B, PLP1, MEFV, GDF15, LNPEP, ZNF484, VTN, ADAM9, SAYSD1, ZNF37A, ZNF527, CEP43, KHNYN, CDHR5, KRT8, PKD2, TASP1, METTL3, SASS6, KIF26A, GADD45B, WDR12, HLA-A, LTB4R2, GNB2, IQCE, ZNF561, EIF1, CLN3, FLRT2, PIK3C2A, MTMR4, NAPA, ATP9B, ITPR3, GDF9, NNMT, TIMM23B, ZNF326, RCN2, MAP3K1, ZNF415, HERC4, PMF1, PEAK1, TMEM176A, NPIPB5, ZFY, ZNF418, BCL9L, CARF, ARMC2, NUTF2, AXL, TVP23C, TBC1D3G, BCAP31, RNASE13, POLR3G, CCDC158, TIAM2, TRIM8, ZNF160, ASAP2, INCENP, LYSMD4, ATP6V0B, ITPK1, HS3ST3A1, KRT18, CSF2RB, AKT3, POU5F1B, RMND1, DSE, STARD8, PHACTR2, BIVM, ZNF280C, AKR1B1, GPD2, TCHH, HMGCLL1, MDM4, CPSF6, PHF7, STK17B, DNAAF9, BRWD3, ZMYND10, EDNRA, SLC2A11, UGT2B11, TSPAN5, ZNF214, LIPE, LILRA1, ZNF384, QRICH1, CD63, DHCR24, CIB1, CCDC126, GPR137C, FLT1, SDC4, VANGL1, CCDC12, CBLN3, LRRTM2, ACHE, EFCAB7, AIM2, DOP1A, TIGD6, NWD2, ESPNL, TTC27, FKBP15, SLC22A5, SLC12A6, EML6, ZNF674, EZH2, MRTFB, NMUR1, METTL6, TESK2, UNC5C, SIM1, RBM48, HSPA14, NRIP2, FAM221A, PDS5A, PCDHGA6, HEPH, ZNF442, ZNF81, MLF2, REV1, TMTC1, MAGED4B, SLC25A37, CREBZF, KCTD13, ZNF443, GAS1, ZNF572, SMCO4, NEK3, ETV5, TINAGL1, MTBP, EPB41L5, SCUBE2, PRRT2, STEAP2, CFAP69, ZNF350, SYNGR2, FAM216A, PTPMT1, CREB3L3, MUC5B, GLTPD2, ZNF26, TOM1L1, ZMYM4, POR, FNDC10, ADCY5, SYNJ1, INTS8, PTGER2, SPTBN4, PTPRC, ODAD3, LMOD1, MICAL3, INO80D, NCAPD2, PLAC8, ATAT1, SERINC2, ZNF440, SPATA2
